Gene lists read by software from the paper's tables and supplementary files (Rummagene). Names were converted to human gene symbols, whatever the organism studied; row order is not kept.

Genes (12): ST6GALNAC4 TNFRSF13B GABRA5 LIMD1 ZBED2 CD80 DCAKD RPA3 AQP7 CD1C AIM2 PDYN
Column: supp_gkr685_nar-01129-x-2011-File009.xls-ST3_B_cells-Unnamed_1
Caption: Supplementary Data

Genes (5): NPDC1 CD226 ELOVL1 KCNN4 PPP6C
Column: supp_gkr685_nar-01129-x-2011-File009.xls-ST3_CD4_T_cells-Unnamed_1
Caption: Supplementary Data

Genes (5): BRD7 RB1 CCDC47 LPIN2 GSTP1
Column: supp_gkr685_nar-01129-x-2011-File009.xls-ST3_NKs-Unnamed_1
Caption: Supplementary Data

Genes (35): TYROBP CD37 ARHGAP15 GMFG SPI1 ACKR1 ADGRE3 FFAR2 STMN4 LSP1 NCF4 ITGAM ITIH3 ADGRG3 NCF2 RUFY3 VAV1 CD53 DCT MYH7 ITIH4 TLR1 BIN2 SELPLG CD48 FCER1G CD33 ALOX5AP NFE2 TG ARHGAP25 CSF3R S100A9 CASP8 APC2
Column: supp_gkr685_nar-01129-x-2011-File008.xls-ST1-Unnamed_1
Caption: Supplementary Data

Genes (43): CFHR2 S100P CD19 SLC19A1 LMO2 ADGRG3 HLA-DOB LY86 PRF1 TSPOAP1 HCAR3 GPR15 CSF3R GRAP2 ENTPD4 TCL1A SLPI VPREB3 CHML HBZ CX3CR1 GP2 KLRD1 RASIP1 AKR1C2 S100A8 AIF1 TRPM8 CD1D PTPRO NFE2 FGD2 LTBR POU2AF1 CD72 SLC67A1 FYB1 KCNMB3 IFNGR2 BLK TRAF5 IL10 PRSS1
Column: supp_gkr685_nar-01129-x-2011-File008.xls-ST2-Unnamed_1
Caption: Supplementary Data

Genes (354): CCL26 ARHGAP25 TIPE2 RFFL OASL CD86 TDRD5 TF CCDC125 HSPB6 CD28 P2RX1 SIGLEC9 GNRH2 DCDC2 VNN2 HNRNPF LGALS7 SEPTIN1 PDE1A CIDEB TRIM74 RALGDS CEBPE SP100 DEPP1 CSRP1 DOCK8 RPL9 LTC4S LYZ ZBED2 DMBT1 APOC2 LY75 IZUMO2 CHRNA5 TRIM40 MCEMP1 H1-0 FAHD1 KLHL40 ADGRG3 FHIT S100A4 MFNG EIF4E FCGR2A CASP1 ZP3 PCDHGA12 ADIRF SNX20 TSGA13 ATP10A GJA5 IGF2 CIB3 ZFP37 CRYGD GPR25 ITGB2 TSPYL5 VSTM1 SLPI LSP1 PITPNM2 ANGPT4 CD79B PECAM1 OGFR PGLYRP1 TNNI3 MBNL1 SIRPB1 CLEC2B PLD4 CD84 TREML2 SLC17A8 PARVG CD5 MGAT1 DGKA STAT5A LCP2 BST2 VAV1 OAS1 DELE1 PTPN22 POLR2G EMCN GDF2 PILRA GPR132 ASCL2 PSTPIP1 XBP1 BTNL9 ANK1 CALML4 EDARADD PCED1B PTPN7 IL1B KLHDC7B DIRAS3 KLHL6 MS4A4A WFDC1 APOL1 PON3 LEP EVI2B KLK5 BBLN ICAM3 LCE3A SPI1 FCER1G CST6 SH2D3C GPR84 CHI3L2 GTSF1L RAET1L TYROBP ARHGDIB PLAAT4 SYCP1 TMEM204 PCDHA13 SFTPD TMC8 CARD9 FCGBP TANK NLRP3 NR3C1 MOS LAT2 TCP11 GZMA LAIR2 CD96 IGLL1 B3GNT3 TFR2 LAT PNOC CDH5 FFAR2 CHRNA6 PIK3CD CD6 FERMT3 FAM78A NLRP12 FAM89A KRT72 PSD4 LMO2 ARHGAP15 S100A6 PRX S1PR4 WFDC13 PDE7B SPTLC3 CIMAP1C TLR9 SH2D2A ADTRP CYBC1 PHACTR2 GAMT CDSN AQP9 STAB1 GABRR1 SELPLG BTN3A3 KCNC1 OSM MYL4 GHDC BATF GBP3 SYT11 IL17RE HLA-DRA BIN2 MS4A1 PPP1CA SULT1A1 RAB5IF SLAMF1 REM1 GPR21 ICAM2 TCL1A SIRPB2 CST7 TMEM71 TBATA LTF PIK3CG SLC67A1 GPR171 CD37 TLR4 MS4A7 NOD2 ZNF22 DES KBTBD4 GCSAML TNFRSF14 FUT3 CD72 CLDN15 JAML F2RL3 FOXI1 WIPF1 CAVIN2 AOAH CLEC4A ZFP3 NIBAN3 UNC93A PLEK GDF15 SLA2 TSPAN16 LTB4R NUP58 PSMB8 ARAP1 RGS14 EVL U2AF1L4 RSAD2 ZNF177 SLA MX2 GNS RUNX1 ADGRE3 TAGAP RGS1 CARD8 GRB2 FCGR3B LAIR1 RGPD5 HPN GPC2 EMP1 SEC14L4 UTS2R RNF186 AFF3 CD3E HSPA2 OAS2 NTF3 KCNQ1 CORO6 KCNAB2 TBC1D10C CD101 FGF23 LAPTM5 NCKAP1L IL18BP TNFSF13B LILRA1 CPA3 ITGAL P2RY11 SPATC1 GBP4 GIMAP2 MLC1 GPX2 CD48 WFDC3 CD93 ASGR2 P2RY13 MPIG6B CGAS COX7A1 LYPD5 CD300C C14orf93 GNA15 SH3TC1 MRGPRX2 TNFRSF1B SPN CYTIP PYCARD RASIP1 KCNA1 C3orf62 MPG TNFSF4 CTSF PKP1 TRAF3IP3 RD3 DHX58 TCN1 PXYLP1 TSPAN32 GMFG ABCG1 ADGRG5 MC4R VNN1 CXCR2 ZNF560 CD53 DOK2 CBFA2T3 DNASE1L3 HK2 RHEB CHML DOK3 TNF MAP4K1 HTR3D SEMA3B CD33 SLC22A16 C16orf54 RNASE2 OR2B6 TRPM2 CIITA CD52 TP53TG3 CLDN5 SPATS1 LCP1 CALHM2 TXNRD2 FCGR1A BPIFA3 QRFP
Column: supp_gkr685_nar-01129-x-2011-File013.xls-ST8_CD34_HSPCs-Unnamed_1
Caption: Supplementary Data

Genes (515): DENND2D UNC93A ITGB1BP1 AGA SLC16A8 LCN2 EGFL7 ZFP3 CTSF CASP8 SLC52A3 LCP2 ACSM1 PSTK CST6 ZNF511 CRHBP ART3 SLC5A1 TFR2 LMO2 KCNK17 IL1B HLA-DRA CD300LF FGD2 KLF1 ITGAL DEFA1 CD28 ARHGDIB FXYD1 THEMIS2 ITGAM DOCK8 AKR1C3 RAET1L GIMAP2 LPO ARID3A SIRPB1 CHI3L2 U2AF1L4 ATP10A HSPB6 CIDEB CCDC125 GNA15 TREML2 DYRK4 TLR1 CST7 CRYBB1 RNASE2 C3orf62 CCIN SLC19A1 NCF4 SEMA3B OR2B6 KLRG1 TIPE2 CD34 CCT6A SEC14L4 CTSG GCSAML HNRNPF CPT1B GABRR1 C14orf93 FERMT3 PARVG NOXA1 AZU1 CSRP1 PSCA SLC43A3 BPIFA1 CASP6 QRFP MGAT1 APOL1 GSTA3 LTC4S SLC37A1 OSCAR NUP58 CXCR2 KRT72 CEBPE MS4A6A PNPLA2 TMEM71 LTB4R FCGR1A SH3BP5 MPG MRGPRX3 DEPP1 FCGR3B MLC1 GPR55 PGLYRP2 PSD4 BST2 BBLN CSF3R LPA NDUFAF2 DMBT1 PTPN7 GHDC PCDHA13 LAPTM5 ADGRG3 PDE7B PLD4 DGKA AKR7L PPARGC1B TLR9 DEGS1 TSPYL5 CYBC1 NCF1 GBP1 PXYLP1 S100A6 ASGR2 AOC2 SEPTIN9 ARAP1 PPP1CA ROBO4 IFNGR2 CGAS MNS1 FAR2 RUNX1 PECAM1 PCED1B AIF1 TF ADA EIF4E TRIM40 MPO LST1 NOD2 AQP9 CAVIN2 S1PR4 RD3 NFE2 KLK10 RAD9B GNLY ZP3 TMC8 TYROBP UCN2 MMD ADTRP LAIR1 GALNT3 SPATC1 CTSW LAT TREML1 CYTIP FUT3 CIMAP1C GPR132 HK2 LCN6 CLEC2B S100P IL17RE MCEMP1 ELANE IL19 BTN3A3 SLC25A11 EVI2B FUT7 OSM RNF2 S100A9 FHIT F2RL3 CLEC3B GBP3 RAB5IF CD79B TCN1 HLA-DMA PRG2 NAT8 FCGR2A FMOD ZNF22 MGMT HTR5A SIGLEC9 SLA2 TNFRSF14 MYF5 ZDHHC1 CD37 TSPAN16 CPM LGALS7 ARHGAP25 CYTL1 H1-0 ECRG4 HCAR2 IGF2 CD96 HSPA2 DRC7 DCDC2 OAS1 HSPBP1 NKG7 BRD4 GSTM5 SURF4 CD33 CD300C MPHOSPH9 COX7A1 PTPN22 BATF MPIG6B C1QTNF3 RPL9 GPR21 TNFSF13B NCF2 TRAF3IP3 MS4A7 VSTM1 CASP10 RGS14 FFAR2 RNASE3 GRB2 TDRD5 TCP11 NIBAN3 COL8A2 PITPNM2 CCL26 PSMB8 ICAM3 TNFRSF9 CD6 REM1 SLCO2B1 MX2 HP FFAR3 PKP1 SGCD DOK3 EPB42 IL12RB2 SLPI PTAFR AVP MAP4K1 KCNA1 DOK2 MBNL1 SP100 SNX20 DEFB1 GPC2 PDHX TNFRSF1B LYZ MARCHF1 TBATA SP140 CNNM4 BRCA2 FAIM2 SUN5 CD101 BCL2 EPN3 AOAH MFNG ABCA3 WIPF1 TMEM59 SH2D3C IGLL1 BIN2 SYNC FAM91A1 ELOVL3 ZNF560 C19orf33 PLCB2 CD53 LTBR BTNL9 TNFSF4 CBFA2T3 LILRA1 LPXN AIP GAS2L2 NCKAP1L FOLR3 CSTA LIMS1 MRGPRX2 C16orf54 TSGA13 ABCG1 CARD8 SCNN1D TANK OAS2 CCK VAV1 PIK3CD SELPLG PILRA FYB1 TNF VNN1 FCER1G SYT11 LAIR2 VPS53 SULT1A1 P2RY13 ICAM2 CRYGD TMC6 SPATS1 JAML SIRPB2 SLA PLAAT4 AVIL PAXX ALOX5AP TRAF1 PYCARD TRPM2 CPA3 NR3C1 GPX2 KCNC1 EVL TAGAP SH3TC1 GATAD2B TSPAN32 CD84 SLC22A12 NLRP3 SOD3 GJA5 LCP1 HCAR3 MS4A4A KRT17 VNN2 HIPK3 RGS1 SNN SSRP1 EDARADD SEMA6B TMEM204 AK8 PGLYRP1 IGF1 STAB1 CCDC185 CPNE6 F12 GIPR P2RY11 B3GNT3 CASP2 IRF7 RLN2 LY75 KCNQ1 ZNF540 PRKG2 IER2 LTF KCNE1 DES AIM2 TXNRD2 IZUMO2 SLC67A1 SFTPD PON3 PRTN3 DAPP1 ZNF541 GPR25 PSTPIP1 IL27 SLAMF1 EMCN TBC1D10C S100A8 EMP1 VHL CHRNA6 GPR84 ASCL2 PCDHGA12 PAQR4 CD72 SPTLC3 FAM89A CHRNE FAHD1 LAT2 LYPD5 S100A10 ADIRF WFDC1 LCE3A GMFG RHEB P2RX1 MOS ATG12 SRD5A1 PNOC ADGRE3 CLIC1 AFF3 ITGB2 IL21R CD48 GAMT LSP1 CDSN SLC17A8 ADGRG5 WFDC3 SPN PRX SLCO4A1 STAT5A IL18BP RFFL IPCEF1 CD93 ZNF177 HPN SH2D2A ARHGAP15 AQP12A CCRL2 SPI1 SLC45A1 ANK1 XBP1 POR CCR6 CHST13 CALHM2 MAP3K14 S100A4 GZMA PLEK DHX58 OASL FOXI1 TCL1A CORO6 MS4A3 KCNAB2 PTPRCAP CARD9 RB1 DNASE1L3 FGF23 SLC22A16 GBP4 GSG1 TLR4 KLHL6 PUM3 SDS SLC23A1 CDH5 RALGDS DHODH H2BC12L SEPTIN1 MRTFA CIITA RSAD2 C5AR2 FAM78A NLRP12 PRAP1 RASIP1
Column: supp_gkr685_nar-01129-x-2011-File013.xls-ST8_neutrophils-Unnamed_1
Caption: Supplementary Data

Genes (580): CHML SPTLC3 LGALS7 GP9 CYBC1 SLC67A1 LCK GAS2L2 SH2D3C ARAP1 EML3 RAB5IF TBC1D10C DOCK8 CARD19 ADGRE3 TRAF1 MRGPRX2 KCNAB2 GSTM5 CIDEB MFNG LY86 PCED1B MTHFR NIBAN3 IL12RB2 COL8A2 TAL2 TP53TG3 LIME1 SLAMF7 SSRP1 CD72 SELPLG ACKR1 LY9 RLN2 KRT82 CNGA3 OASL ADIRF IZUMO2 LCP1 FCRL3 SP140 LYZL2 MPO PSTPIP1 PTPN20 TM4SF5 CYTIP RNF217 MGAT1 OSCAR RPA3 OAS1 TCP11 APOA4 CD52 DES FYB1 PPP1CA CD34 LPXN FCRL2 IL17RE LCN6 SPMIP8 OPCML SEC14L4 CDH5 FAIM2 PDCD1 GSTA3 CASP8 RGS1 MNS1 LILRA1 CLEC2D KCNQ1 PTCRA ZCRB1 OGFR KSR1 BTN3A3 SPAG11B LTA C16orf54 SH2D2A LAIR1 TMC6 PTPN22 NHERF2 SCNN1D LONRF2 LILRA4 FOXI1 SLC30A8 KCNA1 VDAC3 CD163 CASP10 PABPC3 TF COX7A1 COL9A1 KRTAP11-1 TBATA TLR9 ASGR2 THEMIS2 GBP4 LCP2 MBNL1 PCDHB6 PTPRO AIP SYNC RUNX1 ALOX5AP VNN1 SGCZ GPC2 ARHGAP25 OAS2 CCDC185 EDDM3B BIN2 FCGR1A PNOC ELOF1 DCDC2 IL10RA NLRP14 TAP1 WFDC3 SHOC2 EIF4E ZBED2 CACNG5 IL37 DGKA OR12D2 MSR1 CSMD1 EPPIN CLEC10A NCF2 HSD17B13 KRT72 ARHGAP15 GBP6 PON3 TMEM59 HSPA12B CD33 ABCG1 CST9L GDF2 KLK9 ZNF540 HSPB6 CARD9 S1PR4 ARHGDIB APOA5 CCL18 ZNF511 MGAT5 OSM LAX1 GALNTL5 PBOV1 CYTL1 IGF1 NLRP3 HOXD10 WFDC13 CTLA4 CEBPE HBZ IGF2 TRAF3IP3 BPIFB3 RALGDS CIITA ZNF177 POU2AF1 BATF ANK1 PDE7B HLA-DOB CLDN16 CYP1A2 LAT2 CD37 GPR132 CCR8 RPH3AL HPN PCDHGA12 SLCO4A1 TSPAN32 RASIP1 GPR171 CSF3R ZNF541 CHI3L2 RSAD2 REG3A SPATS1 KRTAP13-3 NCF1 TNFSF13B ATG12 IGLL1 PRSS50 SEMA3B MCEMP1 MPIG6B P2RX1 GRB2 ITGAM FGF23 KCNK17 APOL1 RFFL SPATC1 EVI2B TPTE FCRL4 GBP3 CD80 BBLN KLHL40 SRD5A2 GBP1 FCER1G TMC8 MYF5 TREML2 SERPINA4 SLC25A11 RAET1L RFLNA CRYGD PXYLP1 CFHR5 TCL1A TREML1 NOD2 NCF4 NUP58 BST2 RHEB DRC7 SPI1 U2AF1L4 LAIR2 PARVG JAML HYI GPR55 CD300C SEPTIN1 LIMS1 ABI3 LAT SPN MOB3A CD53 CSRP1 S100A3 TMEM71 MGMT SNN ROBO4 CALHM2 SPINK5 RTEL1 DHX58 PCDH12 EBI3 CCDC125 CCK ZDHHC1 SNX20 SLC17A8 ASB10 EMCN GABRA5 CCL5 SULT1A1 LST1 RGS14 ZFP37 TM4SF4 MAP4K1 HSPA2 WIPF1 DOK2 KYNU PSCA ISG20 DYRK4 EDARADD ZPBP2 UNC93A HLA-DMA RGPD5 LIMD1 PLEK MMD DMPK PSMD11 ITGB2 C14orf93 CRYBB1 CHST15 LY96 TLR4 PDILT AFF3 ATP10A PF4 ST6GALNAC1 VNN2 VPREB3 FFAR2 ITGAL DSG4 BRDT TIPE2 REM1 ADA SYT11 PTPN7 C1QC TNFSF4 CCL3L1 TYROBP HSPBP1 PLD4 NLRP10 F2RL3 CLIC1 GZMA KCNMB3 CD28 DCUN1D1 LYPD5 SLAMF1 CHRNE STAT5A CD247 TXNRD2 CD1D LTC4S DIRAS3 FMOD ZP3 CD84 DCAKD ZNF560 FCGR2A ALPK1 CFHR2 S100A10 OR2B6 SGCD CD79A SLCO2B1 IL10 CCL22 CAVIN2 XBP1 CASP6 NCKAP1L ZBTB32 KLRG1 TLR1 MYL4 APOL6 FHIT ZFP3 SCGB2A1 MOS EMC4 MS4A4A S100A6 TRAF5 DAPP1 LYST CLEC2B MKNK2 MARCHF1 CXCR2 ECRG4 GP2 SIRPB1 KCNK18 KRT16 DEPP1 PKP1 IL25 FAM91A1 S100A4 PLCZ1 VTCN1 TMEM204 SP100 AKR7L GPR25 PSMB8 PCDHA13 FAHD1 TFR2 SIRPB2 TAGAP EGFL7 TRPM8 CD1C SNX8 ARPP21 CLDN15 DNTT HNRNPF TRPM2 ADAMTS13 ATP6V0D2 NAT8 ADGRG5 C3orf62 GNA15 DMBT1 INS MPPED1 TRIM74 CGAS TNFRSF1B FAM89A GAMT CCRL2 CTSF GDF15 ABCA3 TRIM40 SKAP1 CD96 ZNF683 CD79B DOK3 CNNM4 PRSS55 FERMT3 SLA2 CD19 ARHGEF4 TNP1 CCDC198 SLC16A8 GMFG SLC4A4 PIK3CG DNASE1L3 ATP6V1G3 HLA-DRA FGD2 ST6GALNAC4 AQP7 ISM2 NLRP12 BTNL9 CARD8 LTB4R TTC13 SLC43A3 ASCL2 KLHL6 WFDC1 PRSS1 PADI4 SFTPB LRIT1 IL27 PTAFR CHRNA6 CLEC4C ANGPTL6 AIM2 LINGO2 CHST13 CCR6 FBXL22 NR3C1 IL1R2 ACSM1 LCE3A CD48 FIGNL1 LSP1 STMN1 LTF TDRD5 PRX CD27 MAP3K14 CASQ2 GJA5 CST7 EMP1 AKR1C2 TNF KLK10 RD3 IL18BP STAP1 MS4A7 VAV1 CD5 CLEC3B CBFA2T3 RNF126 GSDMC IL21R RUNX3 MX2 CD93 PTPRCAP TNFRSF17 AOAH GABRR1 ICAM3 CST6 MS4A1 PLAAT4 LY75 CD6 MRTFA PGLYRP1 DEGS1 PIK3CD LAPTM5 SLPI TNFRSF13B EVL KRT17 BLK TSPYL5 RPL9 GK2 ZNF22 CPA3 P2RY11 CD300LF PSD4 GPX2 SH3TC1 SEMA6B IL1B FAM78A TRIM69 PYCARD SLC22A16 PPAN MLC1 TANK GIMAP2 GPR15 CORO6 LBP CD101 GPR21 TNFRSF14 EPHX1 GCSAML SLA XPNPEP1 PDYN
Column: supp_gkr685_nar-01129-x-2011-File013.xls-ST8_B_cells-Unnamed_1
Caption: Supplementary Data

Genes (429): MOB3A NLRP12 RAB5IF CCDC47 CD247 MAP4K1 CYTIP CRYGD FGR SLC5A1 TMEM204 C16orf54 LINGO2 BTNL9 NEK3 HSPA2 HLA-DMA LMO2 TMPRSS9 GIMAP4 KLRD1 DOK2 TCP11 PCED1B STAB1 LCE3A SLCO4A1 GSTA3 GBP4 PAX4 ARHGEF4 CYBC1 CSRNP2 LRRC74A MAP3K14 EMC4 GNA15 LY9 CIITA APOC2 PPEF2 ARHGAP15 KLHL6 FOXI1 GRM8 KLK10 LYST ALOX5AP P2RY11 GABRA5 ZNF177 PSMB8 ADGRG5 FFAR3 TNFSF4 CHRNA6 GPX2 S1PR4 CNGA3 SYT8 CEBPE DIRAS3 FCER1G BST2 LYPD5 TYROBP PLAAT4 SURF2 MS4A1 LY75 AOC2 TNFRSF1B SERPINA3 CLEC3B RD3 SMCO4 DCUN1D1 CST7 NCKAP1L CRTAM CD37 PAQR4 F2RL3 PON3 CD79A PGLYRP1 SPTBN2 TIPE2 ASGR2 BCL2 CLEC4A CARD9 FAHD1 KRT31 ACSM1 PADI4 RSAD2 GHDC KRT78 GSTM5 PTPN7 SLC25A11 RNF2 CD5 TDRD5 VAV1 REG1B LTF PCDHGA12 AIM2 C3orf62 DHX33 ANGPTL6 GNGT2 NIBAN3 TNFSF13B CX3CR1 SLCO2B1 SH3TC1 S100A5 RHEB NUP58 PIP LCP2 PARVG PRF1 PLEK AQP9 SLC67A1 ARHGDIB S100A6 EVI2B DEFA1 TARBP1 MFNG FAIM2 CORO6 CCK SH2D3C CD1A KCNK18 HLA-DRA NAT8 CCDC125 TSPAN32 CARD8 REG3G SEMA4A SPN KLRG1 LBP CA9 RUNX1 ACKR1 CFLAR SH2D2A GBP1 REM1 DHX58 LAT BRDT ICAM3 CD96 ISG20 TANK RB1 TXK LAPTM5 ZNF560 CGAS CST5 CD52 BRCA2 ABI3 KLK5 TNFRSF9 LAIR1 IGF2 CCL21 PNOC AOAH CD101 FMOD FAM89A GRB2 DENND2D GDF15 MYF5 MS4A4A IGLL1 MBNL1 SKAP1 FCGBP CD48 ZP3 DAPP1 SEC14L4 NR3C1 TAS2R1 DGKA GPC2 SLA2 SERPINI1 MPIG6B CST6 CCL4 CTSW SP140 DMBT1 CD6 HCAR2 GTSF1L UNC93A IZUMO2 DOCK8 LTC4S UBD CRHBP LRIT1 AK8 SPIC ADTRP LYZ PPP1CA TAGAP GHRH GALNTL5 IL17RE LCP1 SPATS1 C1QTNF3 TNFRSF14 OAS2 KCNAB2 SERPINA10 EBI3 MLC1 TMEM71 EPHX1 LIME1 SLC17A3 CD160 OSM U2AF1L4 GPR55 ADGRG3 PSMD11 PRDM11 ARHGAP30 GIMAP2 CD300E LAIR2 PIK3CD ASCL2 CTSE HSD17B13 EGFL7 FGF23 APBA2 ZFP3 FCRL2 SLC16A8 GCSAML PITPNM2 HPN LSP1 FAM107A SLA CD84 IL12RB2 P2RX1 CDH17 IL1B RGS1 OAS1 TRIM40 AFF3 SIRPB1 TRPM2 PUM3 RFFL FERMT3 TAP1 NCF2 MCEMP1 CXCR2 TMEM59 ICOS RAET1L BRD4 ARHGAP25 FGD2 PSD4 APOBEC3H KRTAP4-4 COL8A2 CCL3L1 IL18BP ITGAL CYTL1 PIK3CG HGFAC PMP2 INS TF PHF20 EMP1 BPIFB3 CAVIN2 REG3A CNNM4 INMT NAPSA GMFG SP100 CSTA MYL4 ZIM2 SULT1A1 OR2B6 SYT11 GPR132 C5AR2 PSTPIP1 FUT7 TIGIT NKG7 ADA CRYAB ZNF683 DNTT CD28 LPIN2 OSBPL5 MS4A7 WIPF1 SGCD CIB3 GABRR1 PLCZ1 FAM78A EIF4E OASL KSR1 TSPOAP1 SNX20 IL9 GSTP1 PRG3 SULT1B1 KRT82 TSPYL5 SDS BRD7 ARAP1 GNLY MBD4 DNASE1L3 STAT5A GZMA S100A4 SELPLG CD53 CHI3L2 MTHFR AKR1C3 MOS DCDC2 CALHM2 RPL9 TMC8 POR FN3K RFPL3 MX2 CHRNE ZNF511 CCDC185 GK2 FASLG BTN3A3 ZNF541 CTSF CSRP1 BIN2 BATF TBATA PRG2 KRT6C WFDC1 SLC17A8 SEPTIN1 TRAF1 CLEC2B RASIP1 MRGPRX2 C14orf93 MGAT1 FCRL3 ADIRF SEMA6B MKNK2 SLC22A16 CIDEB TSSK1B FSHB CSF2 CD93 GBP3 TLR4 EDDM3B LTB4R ADGRF5 TRAF3IP3 KCNQ1 S100A9 GPR17 H1-0 TXNRD2 TCN1 CPA3 TBC1D10C HNRNPF RGS14 SIRPB2 UBASH3A NOD2 QTRT1 PYCARD
Column: supp_gkr685_nar-01129-x-2011-File013.xls-ST8_NKs-Unnamed_1
Caption: Supplementary Data

Genes (344): ATG12 P2RY11 CALHM2 CD300E TMC8 TIPE2 IL1B CIMIP1 TAGAP PSMD11 UBASH3A AK8 WIPF1 TNFRSF4 MR1 SLC22A16 DGKA SYT11 ARHGDIB CSF2 GMFG RGS1 UBE4A GZMA SNX20 SLA2 MGAT1 TRIM69 CD3E ARIH2 ARHGAP30 LCP1 PSTPIP1 CYBC1 STAT5A FERMT3 KLK5 TMEM71 HPN PRG2 OAS1 C16orf54 MT4 ARAP1 TMC6 PRX S100A4 FASLG CRYGD KCTD17 APBA2 FAM78A TSPYL5 CXCR2 EVI2B TAP1 EIF4E KLHL6 CNNM4 AOAH GIMAP2 MPIG6B SIRPB2 BTNL9 BATF RHEB KCNK17 SIRPB1 CD5 S100A6 VAV1 PCP4 SEMA3B DIRAS3 SPTBN2 TBC1D10C CYTL1 NXNL1 GPR132 IGLL1 CLCNKA CLEC10A NKG7 CSRP1 CFLAR CD160 CCL3L1 GUCY1A1 ST6GALNAC1 ACSM1 VHL ADTRP SLC17A8 GBP4 WFDC1 DHX58 VPS33A HCAR1 BTN3A3 CHRNE DAPP1 DCDC2 KLK10 DNTT ICAM3 CD101 ZCRB1 GSTA3 RB1 CACNG5 MAP4K1 ADGRG7 LAIR1 MRGPRX2 SEPTIN1 LCP2 MFNG CASP8 TBATA FCGBP DCUN1D1 ZFP3 CHI3L2 DENND2D TSC1 GNGT2 GNA15 TNNI3 CBY2 PGPEP1 ANK1 LILRA4 TNFSF4 TP53TG3 GPR17 OSM ADAMTS13 LAT2 RAET1L LYPD5 LPXN GSTM5 BST2 CLEC2B EMP1 CORO6 ARHGAP9 QTRT1 NOD2 PPP1CA CD84 APBA3 MPHOSPH9 NR3C1 CARD8 ADA RPH3AL MS4A7 GCSAML CD37 ACY3 ZDHHC1 CIITA PTPN22 MTCL2 ABCA3 MOB3A LRIT1 ASGR2 MTHFR CD6 SLC25A11 MX2 TXK LBR MRTFA TJAP1 CD1B BTNL2 RPL9 IL9 NCKAP1L ATAD3C LAT SYN3 OAS2 MLC1 KCNAB2 LIME1 ADGRG5 GAS2L2 CGAS LY75 PARVG ICOS IGF2 PCED1B NLRP12 SSRP1 BIN2 SULT1B1 EVL AKR7L MS4A4A MBNL1 IL17RE CHML GALNTL5 S100A10 LAPTM5 NIBAN3 PPAN CPA3 PON3 PSMB8 GNLY SKAP1 EDARADD SLAMF1 COL8A2 KRTAP11-1 KCNK18 RD3 AQP12A CHRNA6 REM1 TNFRSF1B SERPINB12 LSP1 PTPRC PLAAT4 RSAD2 ISG20L2 AIM2 CD247 ITGAL GRAP2 ZP3 SH2D2A CCDC125 COLEC11 EBI3 TF APOL6 MS4A1 ITGB2 LILRA1 KCNA10 SLC36A2 CD96 CD28 LAX1 LCK ABI3 APOL1 CD52 EPX CAVIN2 CYTIP CCL20 SH2D3C C3orf62 CD3G SP140 ALOX5AP CD93 HLA-DRA TLR1 ABCG1 LY9 ZNF177 BHMT2 VNN2 F2RL3 TRIM40 FAHD1 XDH PIK3CG PIK3CD RUNX1 GBP3 DMBT1 ABCC11 CCR6 IFNG ZNF511 CD53 SELPLG CD300C ARHGAP25 MOS SLA RGS14 RFFL TRAF3IP3 S1PR4 PCDHB16 MCEMP1 FCGR2A TRPM2 GIMAP4 SPATS1 PTPN7 CD48 DOK2 TANK ANTKMT LTC4S OASL LINGO2 SPAM1 GPR55 IL18BP CST7 HSPA2 CASP1 CTSF SP100 AFF3 FOXI1 CIB3 PTPRCAP SCNN1D GPR171 TNFRSF14 DNAJC15 S100A5 SYNC FAIM2 NINJ2 IZUMO2 PSD4 WFDC3 MGMT RHO TSPAN32 AQP9 TCP11 PYCARD TNFSF13B SPN U2AF1L4 CXCR6 C14orf93
Column: supp_gkr685_nar-01129-x-2011-File013.xls-ST8_CD8_T_cells-Unnamed_1
Caption: Supplementary Data

Genes (405): GMFG KCNQ1 EVI2B SEMG2 ZBTB32 GNA15 ZFP3 GAMT GTSF1L TMC6 BBLN LPXN FCER1G GIMAP4 GSTM5 S100A6 SEMA3B LGALS14 LAX1 TBC1D10C AOAH TNF BST2 ELOVL1 IL18BP C16orf54 TMC8 TIPE2 TAGAP APBA2 TSPAN32 MBNL1 TANK SH2D3C DAND5 AQP8 CORO6 LGALS3BP NCKAP1L PAXX NPDC1 CRYGD PTPN7 TNFRSF4 FFAR3 KRT1 PRH2 PLAAT4 MCEMP1 MS4A1 CRISP2 CALHM2 TBATA SP140 CASP1 MRGPRX2 CIMIP1 AFF3 STAT5A TCL1A CHRNE CD5 TF ROBO4 LIME1 CD48 CD53 SLC5A8 ARAP1 CYTIP ANTKMT KCNK17 OAS2 PTPN22 ARHGEF4 C3orf62 LAPTM5 TMEM71 LCK MARCHF3 ZNF560 ITGB2 CCL4 CD96 CCK PPP1CA SIRPB1 CHI3L2 CGREF1 EVL QTRT1 HSD17B13 DCUN1D1 PNOC VNN2 RNF2 SELPLG FOXI1 SNX20 RAET1L ADIRF ZIM2 PIK3CG CNNM4 DOK2 NAT8 NIBAN3 WFDC13 ARHGAP25 LAIR1 ZNF177 DENND2D PGPEP1 P2RY11 SPOCK2 CD1B PCED1B HLA-DRA ATP4A SFTPD NOD2 SYT11 SKAP1 C11orf16 NLRP12 MS4A4A EMC4 GPR21 KCNN4 BTNL9 SIRPB2 GZMA IFNA8 LY9 GLP2R MOS FCGR2A LRIT1 TYRP1 DELE1 LCE3A BATF LTB4R PTPRC S1PR4 CCR8 GBP4 TXK METAP1 CHRNA6 LCP1 SH2D2A TXNRD2 DAPP1 CIITA DCDC2 HPN PPP6C GABRR1 TSSK2 C1QC CARD19 AIM2 WFDC1 SIT1 CPA3 HIVEP2 SGCD IL1B ADAM21 OASL PNLIPRP2 MYL4 TLR4 CYTL1 EIF4E OR12D2 CD1A RUNX1 KLHL6 LILRA1 VHL ABCA3 ICAM3 TPTE S100A4 GK2 TNFSF12-TNFSF13 ASGR2 SLAMF1 BRDT SLC25A11 CXCR6 CGAS OAS1 CDSN CD3G CASP8 ASAH2 CIB3 LCP2 PGC CLEC10A NR3C1 PDE7B CDH5 CBFA2T3 GBP3 TRIM69 SLC24A5 SLA2 CACNG5 TDRD5 UBASH3A GBP1 HCAR1 ACSM1 DNTT TNFRSF14 RFFL SP100 ADGRG5 SCNN1D CD3E VSTM1 KLK5 RHEB TMEM204 CCDC185 REM1 PADI4 RGS14 CD52 FCGBP KCNA1 TNFSF13B KRTAP15-1 IL17RE PSMB8 ZDHHC1 MOB3A KLK10 KCNAB2 NUP58 DMBT1 SETD2 ZP3 CSF2 FAM89A SLC22A16 APOL6 CYBC1 KRT31 PLEK HNRNPF FSHB RPL9 COL8A2 ATG12 SEPTIN1 ICOS MLC1 TSPAN16 PTPRS SEC14L4 GSTA3 CTSF CST7 HSPA2 APOA5 ADGRE3 LTF DEPP1 TNFSF4 CSNK1G2 KYNU LAT TAAR5 ZBTB7B NINJ2 SLPI EMP1 PTPRCAP BCL2 CCDC125 DES MMD FERMT3 MC4R FASLG MAP4K1 CA9 CD226 TINAG PDCD1 BTN3A3 LILRA4 CD6 VAV1 PARVG ISG20L2 TCP11 ARHGAP30 ABI3 MRTFA MS4A7 TNFRSF1B SRD5A2 ARHGAP15 RGS1 MBD4 RASIP1 CFHR5 FCN1 ARHGDIB MFNG ARPP21 RSAD2 PCDHA13 FUT3 ASCL2 CD37 FAIM2 ALB DIRAS3 ZNF107 TIGIT DHX58 OSM SULT1A1 GPR132 CD84 ENTPD4 GALNTL5 ST6GALNAC1 CSRP1 WFDC3 EDARADD APBA3 SULT1B1 CD79B SETD4 SLA WIPF1 TRPM2 ADA LSP1 CD93 SPTBN2 FAM78A MX2 CD28 ANK1 DGKA GNGT2 LMTK1 ITGAL CXCR2 DEFB105A AKR7L BIN2 FHIT SURF4 CARD8 F2RL3 PSD4 TSPYL5 PYCARD CD101 PSMD11 CYP2D6 CD300C PSTPIP1 STAB1 CCL14 SLC16A8 OR2C3 CDCP2 PIK3CD MGAT1 SLC17A8 TRIM29 PKP4 FAHD1 BTNL2 TTC13 DOCK8 INF2 LY75 ABCG1 SLC12A1 TRIM40 CLDN16 GPC2 MKNK2 RD3 TLR9 S100A5 ZNF511 PON3 GIMAP2 CD160 DNASE1L3 LAT2 NCF2
Column: supp_gkr685_nar-01129-x-2011-File013.xls-ST8_CD4_T_cells-Unnamed_1
Caption: Supplementary Data

Genes (22): CD86 NTF3 GNS LAPTM5 CHRNA5 KBTBD4 POLR2G SYCP1 TDRD5 GNRH2 PHACTR2 KLHDC7B RGPD5 HTR3D LEP ANGPT4 BPIFA3 CLDN5 UTS2R RNF186 CALML4 PDE1A
Column: supp_gkr685_nar-01129-x-2011-File013.xls-ST9_CD34_HSPCs-Unnamed_1
Caption: Supplementary Data

Genes (107): BRD4 CTSG EPN3 GIPR CSF3R GSG1 PLCB2 KCNE1 SH3BP5 MRGPRX3 CRHBP SEPTIN9 LMO2 DYRK4 NDUFAF2 HCAR3 PRAP1 NLRP3 ADGRG3 PNPLA2 SLC45A1 FYB1 FOLR3 AZU1 DHODH MS4A6A IFNGR2 EPB42 BCL2 NFE2 CASP2 ARID3A F12 MS4A3 TRPM2 CCIN CPM RAD9B TFR2 LCN2 H2BC12L UCN2 C19orf33 HTR5A ELANE PITPNM2 PRTN3 AIF1 ADTRP SLC22A12 RB1 S100A8 DEFA1 LCN6 VPS53 LTBR ART3 CCT6A HP IER2 FXYD1 POR PPARGC1B IPCEF1 BPIFA1 FUT7 LPO GALNT3 SYNC AVIL FERMT3 NKG7 SUN5 NOXA1 SLC23A1 C5AR2 DEFB1 PRKG2 GAS2L2 RNASE3 IL19 AVP HIPK3 SLPI PDHX GATAD2B ELOVL3 GNLY ITGB1BP1 CPT1B KCNQ1 LPA KLF1 PSTK SRD5A1 IRF7 FAR2 AGA SOD3 PGLYRP2 CPNE6 S100P GPR21 SLC67A1 SLC37A1 SLC52A3 SLC19A1
Column: supp_gkr685_nar-01129-x-2011-File013.xls-ST9_neutrophils-Unnamed_1
Caption: Supplementary Data

Genes (145): CHML PRSS1 CD1D ANGPTL6 CCL22 CTLA4 VTCN1 TNFRSF13B SLC30A8 LY86 CLEC4C CLEC2D LIMD1 CASQ2 KRT16 LYZL2 TNFRSF17 COL9A1 PTPN20 ARPP21 HYI IGLL1 SPMIP8 TRAF5 AQP7 GP2 SERPINA4 GBP6 PABPC3 RGPD5 KLK9 MGMT CD163 GPR55 OPCML DSG4 RGS14 NLRP14 TCL1A EML3 GABRA5 VPREB3 CD19 HLA-DOB IL37 POU2AF1 GP9 ELOF1 SCGB2A1 BLK IL10 ITGAL CD27 PBOV1 XPNPEP1 CCL5 NCF1 RASIP1 TAL2 TNP1 IL1R2 FGD2 HBZ MSR1 APOA4 NLRP10 CCDC198 VDAC3 PTCRA PTPRO EPPIN MGAT5 PDYN ZBED2 LSP1 PDILT PRSS55 RFLNA ATP6V1G3 CD1C TRPM8 LONRF2 MS4A7 MPPED1 ALPK1 IL10RA PCDH12 DCAKD S100A3 CYP1A2 SLC4A4 RNF217 RNF126 AIM2 GSDMC HOXD10 RPA3 CD80 CST9L C1QC LAT2 ISM2 SLAMF7 LCN6 CSMD1 TM4SF4 PCDHB6 KCNMB3 PF4 SNX8 LTA ZPBP2 STMN1 RUNX3 HSPA12B AKR1C2 CHST15 FIGNL1 SEMA3B FCRL4 SPAG11B ZNF541 PSTPIP1 IL25 SGCZ CD72 CFHR2 PRSS50 KRTAP13-3 SHOC2 LY96 ASB10 DMPK GPR15 FBXL22 RTEL1 ATP6V0D2 GBP1 TM4SF5 NHERF2 ST6GALNAC4 CCL18 SPINK5 STAP1 SFTPB
Column: supp_gkr685_nar-01129-x-2011-File013.xls-ST9_B_cells-Unnamed_1
Caption: Supplementary Data

Genes (63): FMOD CRTAM TAS2R1 CDH17 FAM107A IL9 LPIN2 HGFAC TSPOAP1 CTSE RFPL3 CCDC47 FN3K KLRD1 RB1 SERPINA10 PHF20 GRM8 CST5 REG1B DEFA1 REG3G TIGIT SEMA4A CSRNP2 PPEF2 PAX4 PRG3 SERPINI1 APOBEC3H CX3CR1 PMP2 LRRC74A SURF2 BRD7 CRYAB PIP KRT78 GHRH PRDM11 SLC17A3 KRTAP4-4 SMCO4 GSTP1 OSBPL5 BRD4 TARBP1 TMPRSS9 KRT6C CCL21 DHX33 FGR SYT8 UBD SPIC NEK3 TSSK1B NAPSA INMT ADGRF5 GABRA5 PRF1 SERPINA3
Column: supp_gkr685_nar-01129-x-2011-File013.xls-ST9_NKs-Unnamed_1
Caption: Supplementary Data

Genes (41): VPS33A CBY2 KCNK18 KCNA10 DNAJC15 GRAP2 ATAD3C XDH CCL20 MR1 APBA2 SLA2 SYN3 TJAP1 PCP4 KCTD17 EPX NXNL1 BHMT2 TSC1 ARHGAP9 ADGRG7 SERPINB12 BIN2 SLC36A2 UBE4A LILRA4 ABCC11 DIRAS3 LBR ARIH2 CLCNKA MT4 RHO PCDHB16 GUCY1A1 SPAM1 MTCL2 COLEC11 ACY3 IFNG
Column: supp_gkr685_nar-01129-x-2011-File013.xls-ST9_CD8_T_cells-Unnamed_1
Caption: Supplementary Data

Genes (58): PNLIPRP2 SLC12A1 ALB TRIM29 DAND5 MARCHF3 LGALS14 PRH2 SLC24A5 HIVEP2 LGALS3BP TAAR5 OR2C3 ELOVL1 LMTK1 SEMG2 TINAG PPP6C METAP1 SLC5A8 AQP8 ATP4A CYP2D6 CRISP2 CD226 ZNF107 CDCP2 ADAM21 ASAH2 PTPRS PKP4 SIT1 C1QC GSTA3 TSSK2 KCNN4 TYRP1 CSNK1G2 KRT1 GLP2R SETD2 INF2 KRTAP15-1 C11orf16 ZBTB7B IFNA8 DEFB105A FCN1 SPOCK2 NPDC1 PGC TNFSF12-TNFSF13 CCL14 FUT3 ST6GALNAC1 ENTPD4 SETD4 CGREF1
Column: supp_gkr685_nar-01129-x-2011-File013.xls-ST9_CD4_T_cells-Unnamed_1
Caption: Supplementary Data

Genes (69): CRHBP H2BC12L SEPTIN9 LCN2 CPM CASP2 EPN3 PRKG2 RNASE3 ART3 KCNQ1 C5AR2 GSG1 MS4A3 NKG7 SYNC GPR21 GIPR CCT6A SH3BP5 DYRK4 MS4A6A GALNT3 CCIN FOLR3 DHODH DEFA1 RB1 GNLY BRD4 LPO HIPK3 SOD3 PDHX LPA HP BPIFA1 CPNE6 F12 TRPM2 FXYD1 PNPLA2 PLCB2 IER2 FAR2 IRF7 ARID3A AZU1 ELANE AVIL SRD5A1 TFR2 ITGB1BP1 HTR5A KLF1 AVP FUT7 AGA CTSG ADTRP IL19 EPB42 BCL2 DEFB1 SLC37A1 NLRP3 PRTN3 KCNE1 POR
Column: supp_gkr685_nar-01129-x-2011-File010.xls-ST4_neutrophils-Unnamed_1
Caption: Supplementary Data

Genes (66): ST6GALNAC4 OPCML RPA3 CCL18 CYP1A2 ZBED2 IL1R2 LIMD1 TNFRSF13B HYI SEMA3B PCDH12 PBOV1 LSP1 GABRA5 SCGB2A1 CD80 STAP1 STMN1 TM4SF4 MGMT APOA4 COL9A1 MGAT5 LTA PTPN20 EPPIN CD27 CASQ2 DCAKD CD1C PRSS50 CCDC198 ALPK1 HOXD10 AQP7 RTEL1 KRT16 SPAG11B PDYN IL37 SERPINA4 LAT2 TM4SF5 DMPK TNFRSF17 MSR1 TNP1 VTCN1 RGS14 PTCRA GP9 SPINK5 NCF1 AIM2 EML3 PCDHB6 RNF126 SHOC2 MPPED1 RGPD5 S100A3 SFTPB IL25 LY96 IGLL1
Column: supp_gkr685_nar-01129-x-2011-File010.xls-ST4_B_cells-Unnamed_1
Caption: Supplementary Data

Genes (25): GABRA5 FGR SEMA4A CSRNP2 IL9 PMP2 ADGRF5 PRG3 CRTAM SERPINA3 TAS2R1 GRM8 UBD TSSK1B GHRH SERPINA10 KRT6C CST5 SMCO4 CCL21 FAM107A BRD7 CRYAB REG1B HGFAC
Column: supp_gkr685_nar-01129-x-2011-File010.xls-ST4_NKs-Unnamed_1
Caption: Supplementary Data

Genes (12): TJAP1 VPS33A MT4 TSC1 BIN2 KCTD17 ARIH2 UBE4A KCNA10 APBA2 IFNG SYN3
Column: supp_gkr685_nar-01129-x-2011-File010.xls-ST4_CD8_T_cells-Unnamed_1
Caption: Supplementary Data

Genes (17): SETD2 CSNK1G2 CD226 LGALS3BP GLP2R SPOCK2 PNLIPRP2 SLC12A1 SETD4 NPDC1 ADAM21 HIVEP2 KCNN4 INF2 PKP4 SIT1 KRT1
Column: supp_gkr685_nar-01129-x-2011-File010.xls-ST4_CD4_T_cells-Unnamed_1
Caption: Supplementary Data

Genes (645): LY9 ADGRG5 CD5 EVL SLC17A3 HK2 HTR3D TSSK2 PMP2 CDH17 GMFG C11orf16 CD300E OSBPL5 C1QC SEMA3B LRIT1 MOB3A CHRNA5 MPHOSPH9 C19orf33 PLCB2 OR2C3 TNFSF12-TNFSF13 GP9 C16orf54 LTB4R CD80 CLIC1 PRF1 CSMD1 IER2 PDE1A SLC12A1 FAR2 CGREF1 IL25 S100A4 HLA-DOB LSP1 F12 TYROBP RNASE3 MSR1 PTPRS SLC5A8 BRD7 LY86 TNFRSF13B KRT31 TINAG LMTK1 KLK5 GPR132 MS4A1 GPR171 VSTM1 KLRD1 CD93 ADTRP CD300LF CD1B INS FCGR3B ADAM21 CX3CR1 KRT82 LAT CD53 AIF1 CEBPE SH3BP5 FXYD1 MS4A4A HCAR2 ALOX5AP EGFL7 APOA5 NLRP3 NCF4 FCER1G CD163 ZBTB7B HIVEP2 APOBEC3H RASIP1 SURF2 ZIM2 VTCN1 CLEC4A PITPNM2 ITGB1BP1 BRCA2 CYP2D6 UBD CD247 OSCAR ALPK1 PDYN CIMIP1 KRT6C TSSK1B PSMB8 CD1C SELPLG UBASH3A SCGB2A1 TAAR5 GDF2 SLC45A1 SYCP1 TAS2R1 PTPRC BST2 TCL1A CD28 PLCZ1 SPAG11B FUT3 CSNK1G2 PLD4 PCDHB16 TIPE2 DHODH CD3E LIMD1 DOK2 NKG7 NLRP12 ITGAM PRSS50 CD48 EVI2B TDRD5 APBA3 PSTPIP1 KLHL6 P2RY11 SPOCK2 GBP1 TTC13 VPREB3 BLK KLRG1 LGALS14 ITGB2 CST5 FN3K CSTA TRIM69 NCF1 PPARGC1B STAB1 TAP1 FUT7 GHRH C5AR2 IZUMO2 MTCL2 TNNI3 NLRP10 NXNL1 GALNT3 TSPAN32 FCGR1A KRTAP13-3 TAL2 GNGT2 INF2 LCE3A BTNL2 AVP ARHGAP9 SETD2 IGLL1 CCR8 KCNN4 PECAM1 KCNQ1 PILRA ZBED2 LYZ TRPM2 ALB DENND2D ADGRG7 OSM MPIG6B MYL4 CLDN16 CFHR5 AQP12A SUN5 LRRC74A MS4A3 TRIM40 FCN1 SPINK5 PCDHB6 IL27 KRTAP15-1 SLC4A4 SLAMF1 ARHGAP30 SETD4 ATP10A ADAMTS13 SIT1 TMEM59 PNLIPRP2 S100A9 ZNF541 PLEK ECRG4 CD84 C14orf93 HP OR12D2 DEFA1 PTPN7 AIM2 SERPINA10 IPCEF1 PXYLP1 LBR PPEF2 LMO2 RFLNA GNLY SLA KCNK17 POU2AF1 VDAC3 CYTIP CCL4 BPIFA3 RB1 CHML ART3 KSR1 ADGRG3 PCP4 RNASE2 MS4A6A FASLG CLDN15 MARCHF1 CCIN TFR2 EML3 SHOC2 SH2D2A S100A3 HIPK3 CCR6 TMC8 IL1R2 IL10RA PIP SLPI CLDN5 ST6GALNAC1 IFNGR2 GPR21 NFE2 TNFRSF17 QRFP SP140 IL9 OR2B6 SPATC1 DOCK8 DEFB105A TCN1 GK2 CCL20 NOXA1 KLF1 ACY3 CCDC185 SH3TC1 PRKG2 STAP1 MS4A7 MRGPRX2 LCK GNS FCRL2 BRDT PHF20 ZBTB32 JAML CARD8 LCN6 LYZL2 DELE1 UBE4A TLR1 CD79B EPN3 EPB42 CCL3L1 P2RY13 LGALS7 LONRF2 LCP2 TREML2 SFTPB GNRH2 KCNA10 KLK9 AQP7 MGAT1 DEGS1 PAX4 AZU1 SULT1B1 TRPM8 ELOVL3 POLR2G PPP6C CST6 ADA CRTAM SFTPD P2RX1 TCP11 CIDEB GPX2 U2AF1L4 SERPINB12 SRD5A1 SLC36A2 TAGAP B3GNT3 TLR9 KRTAP4-4 FOLR3 BIN2 PGC OGFR CTLA4 CD33 ISM2 WIPF1 SLC24A5 TRAF1 POR LGALS3BP CXCR6 ARHGEF4 GHDC MKNK2 IGF2 DIRAS3 CD6 TREML1 DCUN1D1 RGPD5 ASAH2 NEK3 S1PR4 IL12RB2 ATP4A S100P TRIM29 SYT8 LPIN2 CTSG CSRNP2 TBC1D10C SIGLEC9 LTA CHST15 ARIH2 GAMT CD34 CCL18 CCDC198 GAS2L2 AKR1C2 DAPP1 RHO CLCNKA ANGPT4 FIGNL1 GRAP2 KCTD17 PRSS1 ELOVL1 CD52 CPNE6 LIMS1 DOK3 LCP1 GSTA3 CRYBB1 S100A10 ATP6V1G3 FERMT3 FGR CIITA CALML4 SEMG2 CD1A FCRL4 CD160 CSF3R SIRPB1 DEFB1 CPA3 PTAFR TARBP1 DRC7 CD226 NDUFAF2 HLA-DMA HBZ GIPR TMPRSS9 SNX20 SLC37A1 LILRA1 KRT1 HYI DYRK4 SPAM1 GPR15 PRH2 MC4R LAT2 TNF PABPC3 GCSAML GNA15 TPTE RNF186 ANGPTL6 ARHGAP25 TBATA ZCRB1 PTPRCAP CD37 AIP LPXN BPIFB3 DAND5 INMT RNF217 CD1D REG3G ARPP21 MT4 RGS1 CCL22 HCAR3 CPM STMN1 CDCP2 CD3G FFAR2 BCL2 MR1 PARVG CTSE WFDC1 FOXI1 MGAT5 TRAF3IP3 PTPN22 LINGO2 CASQ2 PGLYRP2 GABRA5 CD72 SLA2 PRTN3 TSPOAP1 SH2D3C ZNF683 AFF3 MRGPRX3 RPH3AL CRHBP IL10 CCL14 CASP8 CST7 ARID3A NLRP14 PCED1B PSD4 ZPBP2 ATAD3C RALGDS LST1 RAB5IF SERPINA4 ENTPD4 SLC16A8 LPO CFHR2 KCNMB3 GUCY1A1 IL17RE UCN2 PBOV1 CD27 IRF7 SLC30A8 TSC1 DNASE1L3 PNOC KCNE1 PIK3CD PSCA FFAR3 RFFL CA9 XDH FCRL3 GALNTL5 SOD3 ITGAL FBXL22 GSDMC TRAF5 CDSN SPIC VNN2 HSPA12B ELANE RGS14 FYB1 NAPSA APBA2 CASP10 CTSW S100A5 TNFRSF9 PCDH12 DNTT CD86 DGKA ABI3 PPAN CLEC4C PRSS55 MFNG DNAJC15 LILRA4 METAP1 AK8 CBFA2T3 RUNX3 TNP1 CSF2 COL9A1 NCKAP1L CD79A CD101 REG3A IL1B H2BC12L DSG4 MAP3K14 SGCZ EPPIN CCL5 BPIFA1 ICOS VAV1 GPR84 CNGA3 IFNA8 PTPRO SLC67A1 CHRNE APOC2 MARCHF3 PIK3CG BATF REG1B TYRP1 ATP6V0D2 CD19 ASB10 HGFAC KRT16 IL37 SPI1 TMC6 KRTAP11-1 RAD9B NCF2 PRDM11 SPN PDILT LAPTM5 GSG1 EBI3 PRG3 FGD2 GRM8 HPN CHRNA6 SLAMF7 SPTBN2 ICAM3 MYF5 VHL IFNG ROBO4 PTCRA IL18BP KCNK18 ARHGAP15 RFPL3 DHX33 SNX8 CLEC2D GPR17 ELOF1 BBLN NTF3 CD300C IL21R TXK MGMT ADGRF5 SERPINA3 CBY2 CYP1A2 SKAP1 MPO CYBC1 PTPN20 TIGIT TNFRSF4 IL19 AOAH PNPLA2 TSPYL5 CIB3 GPR55
Column: supp_gkr685_nar-01129-x-2011-File016.xls-ST14-Supplementary_Table_14_Genes_demethylated_during_hematopoietic_differentiation_identified_by_this_study_Ji_et_al_and_Borgel_et_al
Caption: Supplementary Data

Paper: PMC3245917 (part 1 of 2)
